Paper: PMC10787616
Source: Rummagene, which extracts columns of genes from supplementary tables. Genes are given as human symbols even where the study used another organism, and not in the table's order.

Column: bb-2023-9384.nxml-Table_3-Biomarker
Genes (44): VSIG4, STAT1, CD4, CCR7, GZMB, CD2, CD68, HLA-DPB1, CD8B, KIR3DL2, IRF5, STAT5B, BCL6, STAT3, CD8A, GATA3, HLA-DPA1, CD79A, CD3E, KIR2DS4, HLA-DRA, IL10, IL21, CCR8, CD19, HLA-DQB1, LAG3, IL17A, CCL2, KIR2DL1, STAT5A, CTLA4, CD3D, FOXP3, KIR3DL1, KIR2DL4, CD86, KIR3DL3, KIR2DL3, CD163, STAT4, MS4A4A, STAT6, IL13
